Source: Rummagene, which extracts columns of genes from supplementary tables. Genes are given as human symbols even where the study used another organism, and not in the table's order.

Genes (7): ACE, NOS1, APP, LDLR, PTGS2, MMP9, NOS2
Column: ECAM2020-4263591.nxml--Target_name
Caption: APP, NOS1, and NOS2 were all in the datasets of CX and JH (Tables 9∼**10**)  Information on the core targets relevant to TM-JHAPPACEPTGS2MMP9LDLRNOS2NOS1

Paper: PMC7163411
